Paper: PMC7012935
Gene lists read by software from the paper's tables and supplementary files (Rummagene). Names were converted to human gene symbols, whatever the organism studied; row order is not kept.

Column: fimmu-11-00044.nxml--Gene_name
Caption: identified a total of 35 putative and 3 confirmed substrates of pADAM10 on platelets (**Table 1**)  Platelet-expressed ADAM10 substratesAPPAPLP2AXLITM2BCDH10CDH6BSGFCER2CD40LGCD44METCOL11A1CXCL16DSG2CDH1EGFFASLGGP5GP6CLCN3IL6RF11RLRRC4BPRNPPLXNB2PTPRFPCDH9RAGETNFSF11PTPRGPTPRKSEMA4BSEMA4DSEMA7ACD84ULBP2KDRLMAN2
Genes (37): APLP2 APP AXL BSG CD40LG CD44 CD84 CDH1 CDH10 CDH6 CLCN3 COL11A1 CXCL16 DSG2 EGF F11R FASLG FCER2 GP5 GP6 IL6R ITM2B KDR LMAN2 LRRC4B MET PCDH9 PLXNB2 PRNP PTPRF PTPRG PTPRK SEMA4B SEMA4D SEMA7A TNFSF11 ULBP2
